Paper: PMC13694392 (part 3 of 8)
Source: Rummagene, which extracts columns of genes from supplementary tables. Genes are given as human symbols even where the study used another organism, and not in the table's order.

Column: 401_2026_3110_MOESM2_ESM.xlsx-S23-Sporadic_AD_vs_sporadic_PSP
Genes (320): FMN1, GALNT13, DNAJB6, ACYP2, MAPK10, KCNIP4, NDRG1, OTUD7A, GRID2, UNC5C, KCNQ3, AFMID, TPD52L1, BABAM2, TMEM232, GCNT1, HSPH1, ZFYVE16, ADAMTSL3, MDGA2, PLOD3, SLC5A3, PDE1A, DNAJA1, TXNL4B, NCKAP5, SWAP70, NTNG2, CHORDC1, NSUN3, CCT3, RORA, PAPOLA, KIRREL3, ATG10, CRYAB, KANSL1, PGM2L1, NAALADL2, GNAS, ABCA6, CST3, RNASE1, ST3GAL6, HSP90AA1, TTC28, LHPP, RPS15A, TBCD, LRRTM4, ERMN, HHATL, DPH6, BRSK1, NEDD4L, IMMP1L, SLIT2, MYO15B, POLR2J3, DCC, HSPA1A, TMEM98, CMTM5, CDH13, STAG3, CATSPERE, SYT11, KNOP1, PGAP2, SHB, SLC25A48, FAM227B, SPARCL1, SREBF1, CAPN3, RPLP0, GJB1, PTN, GRIA4, DNAJA4, RGS7, AQP4, FXYD6, PWWP3A, DMXL2, CNPY2, SERHL2, CNKSR3, ADGRL3, RPL10, PPIE, PRKX, SLC35F3, AFF3, ASIC1, PTGES3, PCLO, NDE1, MRPS6, AHSA1, PFKP, SLC9B1, PTPRM, LRP1B, PPM1D, PCNX2, JMJD6, KIAA0930, GTF2IRD1, ENSA, ADAMTS19, KLK6, SLC4A10, ZNF365, STMN2, SPATS2L, HCN2, RPL30, SSPN, KAT6B, LRRC37A2, SLC9A9, NAIP, DHCR7, PLIN3, HSPA4L, HSPE1, ITGB3BP, SUGT1, NICOL1, CRYBG3, CHGA, HEPN1, TAFA5, THBS2, RUFY2, COL4A5, XKR6, POLR2F, MAGI1, ALDH8A1, ARHGAP32, SMIM8, CPM, LMTK1, RPS3A, PDE4DIP, ARHGEF7, BCL2L14, KIF6, TMPRSS5, SEM1, DDHD2, JAK1, ZRANB3, UTP23, TUBA1A, BET1, CNTLN, IGF1R, KIF19, HMGN1, GRM7, AGMO, GFAP, GNAO1, SMG9, GRM3, TMEM273, GPM6B, B2M, FMO5, MAPKBP1, FAM171B, NDUFS5, CERCAM, DNAJB1, GKAP1, RASSF4, THY1, GLUL, CNTNAP4, PIR, ZFAND5, LRRC49, GRIK2, SGCD, HSD17B4, RER1, CHST1, MKNK2, ZBTB16, HS3ST5, NCOA7, TMEM235, LAMA2, FSCN1, PER1, NKAIN2, HSP90AB1, CPB1, RAPGEF3, JAKMIP3, NRIP2, KCNIP3, PRKCZ, DTWD2, EXT1, YOD1, NUP210L, PICALM, ZNF708, PPID, RFLNA, SLC38A1, APOE, TUBA4A, NFKBIZ, BAALC, ARRB1, PEA15, CXXC5, INSYN2B, S100B, DPP10, SMAD9, BDH1, ZDHHC20, STIP1, HSD17B7, ZCCHC2, RPS16, RSRP1, NTRK2, CCK, TP53TG5, SOWAHA, MT-ND3, CCDC14, ASTN2, SPATA13, ARPP21, GRK3, SRD5A3, GALNT10, ZDHHC11, ANO4, PRUNE2, CDH20, GLCE, GPR135, SYT1, LGR5, FRG1, LRP11, LENG8, RPL18, GLDN, LETMD1, ABCC5, KHDRBS2, ARL17A, TENM3, RPS26, CIRBP, NLGN1, NAGK, NOS1, FDFT1, CADPS2, NELL2, FANCM, CLVS1, CLEC2A, ARHGAP21, SRI, HEPH, HGSNAT, SMAD7, PLPP4, ALDH3A2, MAP1B, YJU2B, C9orf153, GPCPD1, UNK, SNX25, NECAB1, NBPF11, RELN, HDAC4, ABTB2, MYH11, PLP1, ANKRD18A, PLEKHH2, ANK3, RHBDL3, QDPR, HSPA4, CLDN15, FXR1, BCAS1, TMEM178B, LSS, BAG2, ESRRG, GIPC1, NAALAD2, APIP, BANP, SORL1, TMEM125, HSPA1B, TDRD6, EIF4E2, APOLD1, CA2, PCDH7, CTNNA2

Column: 401_2026_3110_MOESM2_ESM.xlsx-S23-AD-A152T_vs_PSP-A152T
Genes (1890): ARFGEF3, LCOR, TXNIP, PXK, GPR155, SCARB1, PPIA, SCAMP1, LDOC1, ACTR1A, CASD1, PRCC, COPS3, SLC6A9, WDR82, GMCL1, MT2A, NKAIN1, OMG, CSTB, SELENOH, EFCAB13, FKBP8, NUP107, NNT, NTRK2, OPALIN, SLC8A1, KATNIP, PRPF19, GOLGB1, AVEN, TSPAN7, LMO3, BLOC1S1, DIP2B, ZNF286A, PIWIL4, SLC35E3, ACLY, RAB3GAP1, SEMA6A, MMS19, KHDRBS3, PARK7, RALA, HIF1AN, CFL2, MGST3, UBTF, EIF4ENIF1, EIF4E, PFKP, MAK, TRAF6, ATG5, DYNC1H1, LRATD2, PPP1R16B, TANC2, LDHA, AMFR, SATB1, NEFM, RETREG2, KDM1A, EPM2AIP1, IL6ST, TMEM64, CREG2, TIPRL, SUPT5H, NUFIP2, CATSPER2, GSTK1, CDR2L, RANGAP1, AFG3L2, RANBP6, DUSP7, PRKX, SLU7, DLG5, PLBD2, SYAP1, TMEM59L, ZNF365, GFAP, ITGA2, MRTFB, ETFB, MMUT, EXOSC8, GKAP1, OLA1, ATP5MC3, TJP2, BCL7A, SPATA22, TAOK3, FBN1, LDB3, ATP1A3, C14orf132, BCAT1, CRTAP, CCDC3, KAT2B, HNRNPUL1, H2AZ1, RAP2A, ETFA, SDHA, CHN1, BTBD8, HAGH, SEMA4B, CALD1, AASDHPPT, MARK1, ATP13A2, CKAP5, CDC14B, CD22, ABCE1, LTA4H, DOCK7, BAZ1B, SMAD1, TCEAL4, FNIP1, CCP110, PCSK1N, KIF19, MOCS2, TJAP1, CTBS, L3MBTL1, ZNF609, GPI, ARL6IP1, SNX10, PREX2, FBXL18, PEX2, ZNF514, CAPRIN2, SLC39A9, GUCY1A2, MLF2, HIBCH, ZMPSTE24, APOOL, ATP5MJ, NRXN1, CCDC136, PTPRF, NPIPB4, ARHGAP26, FAM229B, ITPR1, SCRN1, MORF4L1, PLRG1, TXNDC15, KCTD20, MRPS27, SSX2IP, GALNT2, HSPA8, CLASRP, NPAT, OSBPL9, DCC, RPS3A, DNAJB6, GLCE, TBC1D2, HDAC4, PPM1K, MAT2B, CRB1, POLR2B, MON1B, ZNF253, CLSTN1, LLGL2, ARHGDIA, FLVCR1, AGGF1, GRSF1, MED17, NOVA2, TRHDE, MLEC, OGDH, RORB, GNAI2, HS6ST1, PLXNB1, SPARC, ITPR2, OAT, KEAP1, FCHSD2, AGO4, NDUFS1, KHDC4, ZNF234, ERBB4, RILPL1, STX12, KLHL5, FOXK1, SFMBT2, FAM184B, IFNGR1, NME3, CHGA, CABIN1, SLC22A17, PATJ, FAM135A, GALNT7, MOB2, TMX4, ERCC6, SLC2A13, PNCK, VLDLR, PDE4D, SRSF2, POLR2A, RADX, SEMA7A, GSK3A, CD82, IP6K3, RAI14, PPIP5K2, USP32, NRDC, ROBO1, PPP2R5A, SOX5, RAD23A, GLDN, ATG10, NAIP, KAT8, DAAM2, FNBP1, EEIG1, SAMD12, NSF, XYLT1, FZD3, RAB4B, VWA8, CNTN1, ZBTB25, ARHGAP17, EGLN2, CELF4, BTF3L4, ATP5IF1, CCDC25, ATAD1, CD47, DYNLL1, NDUFAF6, RAB5B, RPL18A, LDLRAD4, CDH20, ACADM, KATNA1, GPD2, SNAP25, TPD52L2, NRGN, VSNL1, CILK1, ZNF569, HTATIP2, TUBB4B, RAC1, CSRNP3, PKP4, WDR6, AHSA1, OPCML, TUBA1A, DPP6, ZC2HC1A, MRPS18C, AKTIP, CDH2, REXO2, PRR18, BORCS5, LRRC40, HMGN1, NEFL, FGF12, RAD21, FARP2, ATRNL1, MATN2, RTF1, PGAM1, TCFL5, CLOCK, GLO1, EIF2AK1, SUSD6, CCDC47, RPL36AL, LMF1, ACYP1, HCN2, TSPYL2, PPP5C, SMARCA1, ZNF727, ASH2L, DTX3, RPL41, CMIP, TAFA5, ADCY5, MMS22L, SLC31A2, SLCO3A1, UBE2Z, PSAP, SEC23A, SRP19, CYTH1, KIF3C, PTPRJ, UBTD2, UTP20, CRY2, FECH, SIPA1L1, CORO1C, NFIA, ANKMY1, BEX1, LGALS1, ZNF770, DNAJA4, NCBP3, MT-ND1, DENND11, UFL1, FLCN, DTWD1, RORA, B3GALNT2, SDCBP, KGD4, SLC1A3, SYT4, FLOT1, MT-ND4L, NKX2-2, ARRB1, DTNB, LRRTM3, FYCO1, DNAH12, MAP2K2, DIP2C, SLC12A2, CDH18, MGAT3, CDIP1, LSM7, RPS27L, WDFY2, PTPN4, NDUFA3, FAM199X, ABHD5, H1-10, MAP1LC3A, RASSF8, TSLIG3B, KDM4C, FYTTD1, ZNG1B, ATOX1, SESN1, MED25, SNRPB2, ATP6AP1, DHX29, POGLUT1, SELENOW, SLC25A37, APOE, TSEN15, PPP3R1, UBAP2L, SCG2, ETFRF1, PCYT1B, CAPN3, CHRM5, LRRC69, OSBPL2, EXOC6, HSPH1, POLR2J3, MUSK, EMC10, HSPA9, SWI5, CYRIA, PPARD, STARD13, CDK14, VMA21, FRMD4A, ZMIZ2, SAMD4B, PWWP3A, SNAP23, CD9, CAMK2N1, MEF2C, AHCYL1, GNG7, SNRNP200, ANXA5, H2AC6, ARPC3, TBC1D17, SLC6A8, LDLRAP1, ATP6V0E2, LLPH, CC2D2A, ATRN, TEX10, MAGED1, ZMYM6, RPL36A, LLGL1, CST3, HHATL, PPDPF, STARD3NL, EMC3, ANKS6, MYO9B, ST18, APBA2, HSPA1A, GEMIN5, OSTF1, ZNF592, PSIP1, TAB2, RHBDD2, LDLRAD3, TRIT1, QRICH1, USP54, NCALD, NAA35, L3MBTL4, HIPK2, MED29, TOMM7, CPB1, MAP9, PHTF2, GTF2A1, GABRA1, NPIPB5, TOM1L2, PPM1H, RTN3, INA, NDRG4, UBAP1L, NOL4L, HSPE1, ACTR2, ZNF589, SYTL2, PPM1G, TRIM37, TNPO1, RASSF2, IL3RA, LPXN, ANO10, PGRMC1, NDUFB2, PSMD8, SPPL2B, RPN1, PPP6C, RANBP1, CNOT6, MAL, ABCA6, PARP11, TSPYL4, MOB4, BAHCC1, MT-CO2, DDB1, SEMA3B, ARCN1, EPB41L4A, QDPR, ZNF680, TMTC3, NCAPD2, DNM3, SVEP1, SLC4A8, NOL7, CHGB, MEGF10, ADAM19, ABCG1, TRMT44, CDH1, XPNPEP1, ENO2, POLG, CHCHD2, CDH19, NRBP2, ENPP2, USP28, FMN1, ERO1A, QKI, SYP, RGS7, AKT2, RAPH1, IPO13, FBXW7, RCAN3, NFKBIA, CCT6A, LGALS3BP, SGIP1, DCAF6, RFFL, ATP6V1G2, ROBO2, GPC5, SH3GL2, TTLL9, BECN1, VCP, DSCAML1, MKRN3, GUCY1B1, SLC25A5, SPATS2L, GID8, LMBRD2, ST3GAL5, DDX24, CPE, SRGAP2C, SLC25A48, CCK, FAAH, ZBTB17, NOMO1, CYB5B, PI16, ANO4, MYO1D, PSMC5, BRK1, CYBRD1, UQCR10, ZNF664, AGRN, FXR2, DUSP22, ANKRD36, TRAK1, RPS20, UPF3B, RRAGD, NAPB, ARHGEF7, CLU, IP6K2, SYNJ1, SLC16A1, ASAH1, ILF3, STRN4, CMC2, ITPK1, ASTN2, COBL, WASF1, MIF, DAB1, SLC1A2, ATP5MK, SRSF4, PPP2R3A, TMEM87B, PPP2R1A, TMPO, UPF1, RPL37, RNF167, UTY, GPHN, GIPC2, CADPS, KCNH8, ATP6V0C, AMZ1, PLOD3, ACTB, PDHA1, RIN2, THEM4, ZSWIM7, STARD3, AKAP9, ZNF43, ATP6V1F, CMTM5, CAVIN1, HS1BP3, WDR27, PAPOLA, ELAVL4, CELF2, PRPF40A, NRIP1, TAX1BP1, PICK1, PRPF8, TENM2, C16orf46, HIVEP3, PDK4, CBR1, VEZT, CTR9, OGA, WASL, CLIP3, BROX, ABI1, NFAT5, CCNI, LAMA2, SORBS1, RPLP0, FAM169A, KIAA0930, B4GAT1, MOBP, SOCS5, STXBP5, PPP2R1B, DGKI, POR, ERF, SATB2, PDE4B, RAB3A, NUCLEOLIN, TBL1X, ATP6V0A1, DDX21, ATP5MG, FMR1, ABAT, MAP2K7, LPIN1, UNC5B, MID1IP1, EMC2, LARP7, STIP1, PDE9A, KRTCAP2, NFASC, PGM3, NAP1L3, R3HDM1, ZBTB18, TTC3, GOLGA5, CREBL2, NRN1, MYCBP2, PSMD13, PLCB1, ZDHHC11, DDRGK1, FGD4, TMEM258, CEP70, PLXDC2, PSMD1, DSE, MAZ, ZNF565, SLC5A3, COL16A1, FXYD6, VPS35, MARCKSL1, ARPP21, CLTC, GRIA4, FADS1, CAPNS1, GNPTG, NQO2, ARL1, GTF2B, SH3YL1, USP33, MT-CYB, FASN, CEP126, LRP6, KRABD5, SC5D, TXNRD1, PLD5, GGCX, NME2, SSPN, ELMO2, DLC1, ZNF536, KLHDC3, NSA2, MAN1C1, POLR3A, TSPAN5, GNPDA2, SMARCA4, GTF2H3, RAPGEF2, TRAPPC11, EIF3A, PRKAR1B, OXR1, CFAP97, SRPK1, CDKN1B, MYH11, USP9Y, TANGO2, PCSK6, COX7C, BNIP3L, ARID5B, PRPF6, CTBP1, OLFM1, FMNL3, NPTX2, GABRB2, GTF3C2, NLGN4Y, RNF187, MYRF, ATP5PF, TIAM1, RPL23, KLHL7, NTPCR, DLL1, ORMDL1, RYBP, PADI2, DYNLL2, FGF14, RBM10, INF2, DPP9, SESN3, NDUFV3, AKAP6, CARHSP1, RNH1, RRBP1, SH3GL1, MAGEH1, TMC7, SEC22B, ADO, RPS27A, BOK, NDUFS6, SNCB, PALM2AKAP2, NEGR1, SEPTIN4, RBM17, GRIN1, PFDN2, EPHB2, ZNF710, CLMN, PELP1, CRYL1, SOD2, IFNAR1, CLIP1, SMG9, TOM1, WHRN, PALS1, MGAT5, CDRT4, DGKD, AP2M1, KIF6, BSCL2, MIPOL1, HHIP, C1QTNF3, UBA1, SH3GL3, ZMYND11, MED23, OS9, ARF1, CUL4B, SCPEP1, GABARAPL2, GMFB, PFN2, SREBF1, PGAP1, PPP2CA, STRBP, KCNQ5, ENOPH1, MYSM1, P4HA1, LDHB, G3BP2, PIK3C2B, CDH23, ANKRD13A, HEPN1, BRMS1L, TMCO1, MOG, SGMS1, FBXO8, SCN2A, UBE2M, RECK, RALYL, NDUFA12, TMEM165, SAP30, RPAP3, MRPL33, ITM2B, ASPA, YWHAH, TMEFF2, RNF19A, CCAR1, PCMTD2, CYFIP2, INPP4A, FBXO2, SRSF9, BEX3, NOTCH1, DUSP16, TECPR2, COPB2, PLD1, VGLL4, CHD8, CNOT7, EIF3M, KEL, MT3, NPDC1, NRXN2, SLC4A1AP, ATP5MC1, SNTG1, MTA1, CLSTN2, SNCG, EPN2, PIGC, CTNND2, CAB39L, LRP4, BCAT2, NFKBIZ, CDC37L1, TSN, GLS, SLC9A9, TCAF1, CAMK2G, EXOSC6, TRAPPC10, SEPTIN7, ARHGEF10, ACTR1B, ODF2L, MT-ND5, KCNH1, NCKAP5L, STUB1, PRDX6, GRID2, DNAJB1, SYN1, HS3ST5, MYO18A, RBM14, HINT1, SLC25A13, PRKDC, DDX50, RNF11, MYT1L, HNRNPF, BTD, HSP90B1, EXOC1, DIPK2B, NLGN1, SSBP3, TOPBP1, TVP23C, SSU72, CELF6, NEURL1B, FAM53B, PRRC2A, CAMK2B, DDX42, CLCA4, NAPA, MAPK1, SHB, DLG1, UBLCP1, RPL6, FANCB, SCHIP1, FAM221A, ATP5PO, GADD45GIP1, JAM3, VDAC1, SEC14L5, THBS4, DCLK1, PHF8, PLPP3, ZFYVE16, NFE2L1, RIMS2, FAM217B, SNX3, TMEM63B, ATP5MF, POLR3B, MAP2K1, CREB5, ZFHX4, NELL2, MAP1A, NTNG2, PREPL, GPR135, PIGP, PNPLA6, SPP1, SGTA, HBS1L, BSG, ANP32A, GARRE1, ETV5, ELOVL5, MYEF2, NUP210, CNP, CCDC14, LZTS2, BCL2, PPP2CB, NCDN, NUCB1, ATP1A1, MED10, PPP1R12B, RASAL1, PTPRS, PSMA4, LPAR1, ZMAT3, STRN, ARAP1, IPO5, PSMD12, KLHL9, UBE2B, ADAMTS4, SLC25A6, RNF213, SNF8, CDC50A, CSE1L, EPB41L2, INPP1, ATP1B1, ICOSLG, PEG3, SLC13A3, SUB1, DIXDC1, STX6, NDUFB4, P2RX7, SH3TC2, SCCPDH, COX7A2L, ARHGEF12, CERS4, DKK3, ANKZF1, B4GALNT4, ERC2, CNN3, RPS11, YWHAQ, RBM12, PDPK1, FAM3C, CDH26, SLC35E4, PMP22, RPS12, DZIP3, CDC42EP1, DGCR2, S100A6, PSMD7, PDZD2, ACSL6, METAP2, AP2A2, C5orf15, DIPK1C, SH3PXD2B, PLD3, NXPE3, FAXDC2, RALGAPA2, BTF3, PA2G4, KHDRBS2, LRIG1, CNKSR2, ACAT1, PPT1, PIEZO2, MLLT11, GARNL3, ZNG1E, USP7, ABCA8, EIF5B, SERP2, SLC71A2, HYCC1, RING1, TMEM98, IKZF4, C2orf76, IPPK, GPIHBP1, EEF1B2, HID1, HEY2, STAU1, PRXL2A, BAALC, CACNB4, FXR1, IQCK, RPL4, FOXN3, ARHGEF11, TSPYL1, SAMD8, COMMD3, ATP6AP2, PFKL, ERMP1, HDAC11, HNRNPLL, ARL2, DPP10, PJA2, DHX32, COXFA4, PLLP, APLP2, ILDR2, OCLN, SCYL2, PRMT7, BMP2K, VCPIP1, GNAS, B3GAT3, PKM, RALGDS, EEF1A2, LEMD3, GNAO1, AUP1, RBM5, PKN1, PTPRM, COX7A2, FTCDNL1, SPTBN4, GSTP1, SH3BGRL2, UBE3A, SPPL2A, AKAP11, HSPA5, NALF1, PRPSAP2, CYP51A1, LURAP1, ISCU, KLRD1, SHC4, KCNMA1, PAIP1, NDUFB11, SLIRP, ZNF521, C5, COX5A, UBL5, RAD51C, MAT2A, THRB, FAM124A, PEG10, IVNS1ABP, CDC5L, ESRRG, BMPR2, COMMD6, PRUNE2, MT-CO3, MRPS21, BCL6, RARS1, MAP2, RPL8, DNAJA1, SPNS2, DHX30, CADPS2, MEF2A, CRIM1, MCTS1, TMSB10, STXBP5L, MAFG, TMEM50B, SCG5, TMF1, LRP1B, PLP1, SEC11C, CSMD2, STXBP3, DNAJC19, MT-ND3, SPTAN1, CATSPERG, CRLS1, ENC1, CBX3, ARHGAP23, CHDH, EPS8, EIF2AK2, THUMPD1, CFL1, SLC12A9, ME1, PDE5A, NDUFA8, NDUFA11, CA2, SYNE1, EPN1, ABLIM2, MCAM, NUDCD2, TUFM, LGR4, TMOD3, RPS8, CPNE2, MAPRE3, NDUFC1, IDS, CNTNAP4, RTL8C, NRCAM, WDR47, SLC2A12, TMEM117, EEF1A1, HEMK2, MPV17, SCP2, SPACDR, GPR107, BCLAF1, ORC5, CDK18, TPPP, MYLK, CREB3L2, COPS8, MICOS10, CCNY, BAG4, SS18L2, PICALM, EIF4G1, FAM222A, DTD2, IRS2, EIF3K, SEMA5A, JAK2, MTMR1, HBP1, CDC42SE1, PRKCE, ZNF627, CDC42SE2, PHYHIP, ALDOC, AKAP19, SERF2, SYNCRIP, THBS2, RBBP7, ASTN1, TIMM10B, S1PR5, GALNT13, DHX36, CCDC186, TUBB2A, PCLO, STMN4, SLC35D2, SORT1, PSMD2, INSYN2A, GRIA2, ADAM23, PGM2L1, DCUN1D2, RPL35A, PLEKHG3, C2CD5, TBC1D12, EFR3A, CSMD1, SNX5, PWP1, DLGAP4, GSTO1, NCKAP1, TMED4, CMAS, PET100, ZMYM4, PCBP4, BCL2L1, ARF3, VGF, SHOC1, RPL31, CDC27, SLC25A36, AGPAT4, ADORA1, COL9A2, EEPD1, PDE8A, HIP1R, DLGAP1, HSD17B12, PRKAB2, RYR2, UTP23, RBM25, PURA, KCNJ2, ZSCAN30, GRB2, PRKACA, NDRG2, DAAM1, KANK1, ABHD6, DRG1, TUBB3, SUPT16H, AP5M1, PSMD4, EPRS1, PNMA2, MIOS, STMN2, FRMD4B, RAI1, CNDP1, EEF2, JADE1, TRIM2, PFKFB3, CPB2, GDI1, JADE2, EXOC6B, PRNP, CSMD3, USP11, RBFOX1, TCEA2, PCNX2, ICA1L, TCEAL7, UBB, HECTD1, RPL12, ANK3, USF2, SCN8A, PRRC1, AIF1L, ADAM22, RALGAPB, COL9A3, STRAP, TRAPPC5, LGI3, RANBP2, GOT2, SEC61B, LMO7, DNAJC6, CTNNA2, EIF4B, TMEM235, ZNF444, LBR, SF3B2, TMEM131L, CZIB, ATP5F1E, PCBP3, RPL7A, SPG21, UCHL1, SMARCD2, RPL26, OSBP2, STXBP1, PAG1, CARNS1, RCL1, TLE5, TLN2, KIF3A, SLC25A17, SLC4A10, GRINA, TCERG1, CIAO1, INPP5F, PPP1R9A, INSIG2, IGIP, RPS15A, PSMC1, SLC20A1, MNAT1, CHPT1, VTA1, ANP32B, SERINC1, C2CD2, HDGFL3, TDRD6, STARD4, DTD1, CUL2, UCHL5, RMDN1, EIF2B3, CLCN6, GREM1, SEPTIN11, CAPN2, FRMD5, ATP10B, CTSL, XRRA1, NDUFS8, SLC25A12, RNF125, PPP2R3C, MCF2L2, HS6ST3, POMP, GRB10, SFXN5, UQCRC1, EHBP1, SCN1A, CLPX, ACSL3, DOCK2, USP16, BANP, XRCC6, CYCS, AGAP1, KCNIP4, PRKRIP1, AGL, KBTBD11, ATP8A2, USP8, ADAR, ADAMTS19, PRKD1, USP10, CDKN2A, INTS1, SDF4, BCAP29, ST3GAL6, NCKIPSD, CRTC3, DNM1, PCNX4, PIP4K2A, RHOQ, FAM234A, SLC17A7, UBQLN2, SPCS2, CCSER1, NUDT21, ABHD2, AKIRIN2, SPIDR, CLPTM1, MFSD6, ADGRL1, JKAMP, PRMT1, CPEB1, RABAC1, BKGD, ZNF415, XPOT, PPME1, WBP11, LDB2, NENF, HSP90AA1, ZBED3, METTL25, PPP2R2B, IPO7, PHGDH, GRM3, CHORDC1, KLHL21, MT-ATP8, ZFTRAF1, ITM2C, DNAJB2, DCTN1, COG6, LRCH2, PRMT3, ATP5F1A, GABRG2, SLC6A15, ATP2B1, KCNJ10, RAB3IP, IREB2, CIZ1, SLF2, SEMA4D, PINK1, CLCN3, TJP1, USP30, WDR44, TRIM28, COX11, ACTR10, LRRC28, NBEA, C1orf198, ZNF189, ASAP2, RPS27, ATP6V1B2, PACC1, TMT1A, UBE2N, ENO4, ANKRD44, CISD1, DDX1, APTX, MRAS, ANKUB1, TRIM16, KIF5A, TPRN, YWHAZ, LIPA, ILRUN, PRKCI, BUD23, NRG3, FGFR2, BCL2L14, PSMF1, DCXR, MDH2, CLIC4, GRM5, AZIN1, PREX1, ZC3H8, NR2C1, GRIN2A, BLTP3B, RRAGA, STAT1, HYDIN, BCR, USP5, ABCA5, BRI3, BLCAP, RNF20, NEO1, KIAA0408, DMXL2, GAN, HELLS, VAMP3, TRIM62, IQGAP1, MAPK3, RHEB, TATDN1, APBB1, MAP3K11, GREB1, CAMSAP2, B3GAT1, METTL16, COX6B1, AUTS2, SNTB2, SFXN4, ATP5F1B, BAG6, CDC40, HSD17B4, EIF3B, DNAJB4, AP3D1, RGS4, LIMCH1, NDUFAB1, CACNA1C, PURG, UQCRFS1, YES1, CTSB, PPTC7, ZFYVE9, ATP11A, SLIT2, FAM171B, KPNA5, IGBP1, LDLR, LMO4, ATP2B4, CRLF3, GCDH, SUPT6H, CHL1, SLC27A4, MAPT, SH3D19, TMEM273, SRCIN1, ATP5MC2, SRP9, PLCL2, CIAO2A, SLC45A3, ALDH2, SFRP1, ACTN2, PTPDC1, RPS13, MIA3, ITM2A, GRIA3, AOPEP, TUBB, PSMC3, PIN1, OSTM1, CDH13, AKIRIN1, NMT1, PPP3CA, KALRN, RNASE1, CHMP4B, VASH1, RPAIN, TMLHE, CDK2AP1, MRPS6, SERHL2, RNF130, STK39, XRCC5, DAPK2, LZTS3, ROCK2, PCBP2, EEF1G, SART1, NCKAP5, PTK2B, NEDD8, PPP2R2C, TAFA2, CAPZB, CD2AP, SYN2, MARCKS, ATRX, APBB2, GANC, CHERP, NECTIN3, MYH10, FCHO1, SEC61G, ASPHD1, PTPN13, TTC27, GRIK4, DUSP10, SETD7, GPM6A, ZNF862, SORL1, EPB41L3, RNLS, TSPAN3, KIF13B, NEDD1, ZNF737, OSBPL5, CDH8, BCAP31, ZHX2, SLC27A1, FUS, GTF2H2, SRSF8, SMARCC2, UACA, PTCH1, RAD18, KLHL20, SDAD1, ANKRD26, TMEM242, CA11, SPRED1, PTGES3, MACROD1, MYO19, GAL3ST1, POLR2F, JAKMIP3, LYST, CDK5RAP2, CD59, GNG3, ZNF594, MT-ND2, UGT8, EFS, TESK2, PDIA6, CRB2, TERF2IP, APIP, MICOS13, SOD1, MTFR1, ZCCHC2, ARHGEF3, BEX4, SLC16A7, NUP210L, SNAP91, CDKL1, NUDT3, PLPPR1, RPS6KA2, RAB11B, ATIC, SLC36A4, AP2S1, CNTN2, PDXK, NAV3, RGS3, FAM185A, PPP3CB, UBE2G1, ARPC4, TSLIG3A, YWHAG, ANXA7, LMTK1, PIGX, SGCD, MRPL20, CRYAB, MYL6, SGK2, UQCRH, FNTA, TMX3, CIPC, DGKB, ADGRB3, NARS1, ATP6V1H, SEMA6D, ITPRID2, ATP6V0D1, ECI2, GTPBP4, TMCC3, NAP1L1, PDE1C, CYFIP1, TMEM232, MT-ATP6, ATP6V1E1, DPYD, SV2A, AJAP1, ATN1, CTSD, CNTLN, YPEL2, MT-CO1, SUPT7L, MAP1B, BCAS1, ZNF506, EIF2AK4, NDUFB9, BBS7, CTTNBP2, PCDH9, HLTF, FANCC, ABHD18, XPC, PLEKHA7, IWS1, CISD2, NUP93, CHSY3, SLC38A6, GCNT1, DNM2, ZNF146, DONSON, YWHAE, MAG, ANAPC7, EEA1, NPTN, TMEM132B, MAGOH, LRRTM4, PPFIBP2, RCHY1, CLN8, PDE6B, SHMT1, ATOSA, NCOA7, AZGP1, SYT1, COX7B, TRIM9, PSMB3, MBOAT7, PDS5B, FAM81A, AGMO, NFYA, PIGM, MT-ND4, PPID, RELN, KIFBP, CALCOCO1, DHCR24, CHST6, BEX2, TMEM170B, MAP2K5, ARHGAP22, ABHD12, GPS2, PPP1R13B, MDGA2, CLK1, UVRAG, CDKL3

Column: 401_2026_3110_MOESM2_ESM.xlsx-S24-PSP-A152T_vs_Control
Genes (1046): LARP7, LLGL1, HEPACAM, MFSD1, NEK7, IQGAP1, IRAK2, SLK, HSD17B12, HMGB1, TSPAN5, DSTYK, AMPD3, TFEB, CYB5R4, HSPA4, WHRN, ZNF37A, PPP2R2A, ZNF595, SIRPA, CCT5, PDIA6, MITF, NASP, INTS7, CADM2, SHB, IVNS1ABP, CDK6, RHOA, TM2D1, METRN, RESF1, RASA1, MTERF4, BEST1, PGM3, RSRP1, SEMA7A, PTGDS, PPP6C, EVA1C, TMEM135, SCARB1, SF3B1, PURA, RPS6KB1, CCNL1, BRD9, RPRD1A, MAU2, RAB22A, DCTN4, CFL2, NCAPD2, CHD4, HPN, EXOSC6, FAM120C, C6orf62, ZMAT1, HGSNAT, GBE1, C5orf24, KDM5A, ACTR1A, TRAPPC12, ARHGEF18, CPM, NUCLEOLIN, KCNJ2, CNOT6, PPM1K, CENATAC, ELMOD2, AKAP19, DYNLL1, NOMO1, CARHSP1, SMG9, EIF3A, RNF13, ZNF559, CCDC66, PRKRA, NRXN2, HEY2, PAXBP1, CD22, USP31, SEC23A, PIGN, KIF1A, SEMA3B, CCDC7, TOMM20, ANKRD36, NBDY, FGF1, DHX30, TJP2, FAM149B1, NUP54, SUZ12, ARRDC3, MAPK6, ZNF544, MEGF10, RAD23B, CERS4, RPA1, ZNF439, RC3H1, ATP2B1, XRRA1, DNAJB6, RAB2B, TSNAX, COL16A1, STARD13, CHKA, TMEM33, MORF4L1, INPP1, HIPK1, ZBED5, NPC1, ZDHHC21, RHOG, PDLIM5, LTBP3, RAB33A, TP53BP2, C9orf72, ZHX2, G3BP2, CPLANE1, ATRN, PHF21A, CCT4, C2CD3, MTMR6, NPEPPS, TMED5, CIRBP, MRPS27, ITGB1BP1, ENOSF1, MITD1, EXT2, UBE2E3, XPO1, SLITRK1, FDFT1, FBXO32, PPP1R10, EBF4, COPS2, MYCBP2, ZNF664, TTC3, PGAP1, SH3D19, ATP6V0B, ATP11A, PDE6D, SAMD4B, GPR173, NADSYN1, CAPS2, NKAIN1, INSIG1, MED4, TTLL11, AFF1, ZSWIM5, DNAJC27, GOLGA4, DHX36, ZNF148, GRID2, PIGM, PREPL, SLC6A1, PPM1B, SORCS2, JAK1, ZNF83, HBS1L, DEAF1, H2AZ2, CCSAP, SLC25A37, ASCC1, HNRNPA1, ZNF347, CXADR, NXPE3, TRAPPC9, PCM1, SYT9, KPNA5, TIAM2, RUFY2, MCAM, CRYAB, ZBTB37, ENPP6, NOL10, MT-CO1, THAP2, ULK2, GPSM2, AFF4, GRIPAP1, CD82, TMTC4, MOB2, EIF3H, LCOR, RASAL1, NFYC, SECISBP2, EIF4E2, PIGU, MEGF8, NCBP3, EFHD1, ADAM22, TIA1, PRRG1, TBC1D13, SHC4, GRM3, IGSF11, BLTP3B, PER3, LRRC37A2, SNX4, BPNT2, EXOC1, ERCC4, SLC5A11, APOD, HSPA1B, BCL2L1, SMAD5, BAZ1B, SH3PXD2B, NDUFAF6, PSME4, PTPN12, MBNL1, RASGRP3, FAM217B, REEP3, AZIN1, CBR1, ARL8B, ARHGEF1, ARNT2, LRIG3, RBM48, DNAJA1, PTPN1, BMPR1A, RDX, TUT7, MPC1, SCAF11, CSAD, TMEM235, KLHL3, SAV1, TRPC1, SAR1A, SUN1, KIAA1958, PRPF38B, TAF1D, MAST3, ANKRD44, ZNF365, SLC48A1, RPL37A, PAQR8, ADAMTS4, PLD1, EIF4A1, TULP3, HSPA1A, GCDH, NDEL1, FAM124A, KIZ, SH2B1, ZNF891, VTI1A, PHF20, NPAT, SCHIP1, MEF2A, CCDC144A, CAAP1, MANBA, IL3RA, CTNND1, LRIG2, PRPF3, PLOD3, MID1IP1, FBXL18, PLPP3, PPIG, PLP1, ACSL1, CORO7, ADARB2, CDK11A, CALD1, CEP68, RPL21, EPB41L3, PHTF2, PLCG1, KLK6, ZMYND11, ITGAV, SYNGR2, HSPA8, ACOT7, KDM3A, TBC1D10B, CAMKMT, CDKN1C, UBE2E1, PSMB1, FARS2, PTTG1IP, ALS2, MAL, SLC25A46, PPA1, ZNF626, CKAP5, GABARAPL1, USP11, NCKAP5L, KIAA0930, HSPH1, EEF2, MED27, DTD2, CTBP1, NDRG1, MRPL42, GTPBP1, SSBP3, FAXDC2, PPP4R2, DCUN1D4, BDP1, UBAP2L, MAP1A, CLEC16A, IQCJ-SCHIP1, PDAP1, GRK4, PREX1, PIP4K2B, MOG, RPL6, DYNC1H1, IFRD1, SLC60A2, GNB1, C14orf132, CRTC3, CHSY1, TFCP2, IKZF2, BANP, ARPP19, ATG14, PPP2CA, GNA12, GTF2H3, REXO2, CHORDC1, USP7, ZNF25, SENP2, GLYR1, CDIN1, GPRC5B, DENND11, PRP4K, LATS1, CDKL5, CADM4, EXTL3, COPA, YIPF4, GREM1, ZHX3, UGT8, APOLD1, RBBP6, SAFB2, IP6K3, TNRC18, LTN1, POC5, SMG7, ELAVL3, KLF15, SSH1, PHKB, LUC7L3, CHST3, ENO4, KMT2A, ATP2B4, TRAFD1, AKAP9, WDSUB1, GTF2H2, DNAJB1, CAMSAP1, OMG, TMEM98, BPTF, ZNF331, MPHOSPH8, TFB1M, HABP4, NUP210L, RNPC3, CDC42BPB, NUDCD3, EPB41L1, PRKD3, SRRM2, PHLDA3, PHF10, CWF19L2, RBM45, TATDN3, GALNT6, CELF1, FANCC, RETREG3, CEP290, ZXDC, SRP9, CIPC, EVI2B, RASSF2, BCL6, BCCIP, HDAC2, OGA, MIGA1, MPP2, CXXC4, RAC1, RTKN, PCDH10, CASP8AP2, MAP2K4, PJA2, SYNE1, NNT, SLX4IP, ZNF91, CEP164, ANP32A, PAPOLA, SLC71A2, LMF1, SPATS2, NEK3, POC1B, LRRC4B, KMT5B, LRP1B, MAP4, FCHO1, KHSRP, ZZEF1, MYO5A, LIFR, DPY19L4, BORCS5, ATAD2B, GPR37, SRP72, GPI, RBM14, TTC14, BNIP3L, LUC7L2, IP6K1, PPP4R1, PLCG2, NSUN6, PSIP1, SETX, SBDS, TCP1, VAMP3, CPNE1, SGCD, PCF11, TRPS1, GGCX, ZCCHC2, TSGA10, APH1B, USP22, TOP1, ZNF608, THBS2, ZFX, HBP1, CARF, SPNS2, DNHD1, ZFYVE16, APBB1, HS6ST1, AK3, GPR107, TTYH2, MYO1D, RSF1, MT2A, PACS2, ZCCHC8, CDIP1, MRPS22, WWP2, GTF2F2, DNASE1, GDI1, ZNF721, DDX46, RBM25, SRRM1, DYM, DDX50, ZFAND5, FAM168B, VPS4B, PDK4, U2AF2, DMAC2L, PAN2, QDPR, GSK3A, SLC12A2, RECK, TERF2, IQCK, CNTNAP4, SRSF5, SMARCA4, PABPC1, CPNE2, ARHGAP17, CSGALNACT2, RNF213, DNAJC1, CCNH, C1orf198, KPNB1, KAT6B, SPECC1, NOL4L, MRPS9, AKNAD1, TPT1, WASL, RNF170, STIP1, R3HDM2, ZIC1, LRP4, JAKMIP3, PRRC2C, ARAP1, COL9A2, SNX3, ZSCAN30, CTBP2, EPN2, MAP1B, CRKL, STARD9, BHLHE41, SH3RF1, ANKUB1, MBOAT2, FXR1, C11orf58, RNF6, OSBPL9, TOR1AIP2, NUCKS1, QRSL1, RPL15, RALBP1, ACTB, ITGA2, UNC5B, NBAS, APTX, NKX6-2, NCKAP5, FGD4, RNF125, KDM5C, ARID2, LCMT1, NFKB1, KIN, LDB3, PPFIBP2, FAM53B, JKAMP, UTP23, CLK4, ARHGEF10, GTF3C1, PRKAR1A, CINP, VEZF1, MLLT6, ZNF780B, CD9, BAHCC1, ZKSCAN1, TLE4, WBP2, BLZF1, PRKCSH, SLC38A2, ZFC3H1, ARMC8, FAM221A, ZFAND3, ZRANB3, SPATS2L, RGCC, DCAF16, AGGF1, PPP2R2C, LSS, TAF2, MEF2D, GABPB2, PIP4P2, LRRC8A, MFAP3L, CERCAM, SRGAP1, CTNNA1, PRPF40A, BRSK2, H2AC6, UBE2V2, MCF2L2, CTCF, KAZN, HYCC2, RNF157, CNN3, SOD2, WDR82, EGLN3, PHF6, ABI2, SLC22A23, DENND6A, ZFHX2, RSPRY1, ELOVL5, DENND1A, SMURF1, GRIK4, LARP4B, UBE2D3, ARHGEF7, DDX42, MYLIP, LAYN, HNRNPR, KDM4C, KIF13B, SIAH1, XPO6, TLE5, PUM1, NMT1, EXOC7, FAM193B, PNPLA7, BOD1L1, MTM1, ARCN1, MEIS2, ZDHHC11, POLR2F, CAMSAP2, CARNS1, PADI2, ERCC8, WASHC1, ATF6, ZNF133, TMT1A, EEF1A1, ZNF84, EED, ENSA, PRH1, SUN2, SDHC, GCLC, POLR2B, ZFTRAF1, UPF2, MICAL3, SWI5, CC2D2A, SPATA6, ITGB3BP, VCP, ZNF189, RPL22, UNK, SIPA1L3, CCDC82, CEP192, LZIC, SLC7A14, EFS, LRRC58, RBM33, IPO13, RB1CC1, PAK2, CEP85, GALNT13, RNPS1, TMEM14B, LYRM7, CDKL2, FAM222A, DAPK2, DYNLL2, NAA16, PPP2R5A, CORO1C, ANKRD18A, DNM1L, SLC9A9, NRF1, TMEM63A, ATRX, TNKS2, DCBLD2, ATP9A, PTGES3, KAT2B, ATF7, TRIM37, EVI2A, SLC4A8, ASPH, PSMA6, GXYLT2, ZNF782, IFT88, ERMARD, ADAM10, CLSTN1, ASAP1, ZNF197, AKAP11, UBQLN2, GPBP1, STPG1, AGK, SON, S100B, HMBOX1, BTBD8, HNRNPH3, SIRT2, FAM168A, MGA, ATMIN, MYO15B, RPL13A, FRS2, TECR, CCP110, ACTR10, UBE3B, ENOX2, EEF1G, RNF115, GMPS, COPG2, PACRG, SEM1, NDUFS1, SOX10, PLPP2, TMEM192, CNTRL, CDC42, ERLEC1, DDX3X, TRIP11, BOK, MAEA, CAPN3, CRTC1, PIGT, PIK3C2A, KEAP1, DGCR2, RNF10, KNOP1, HNRNPA3, CDKL1, KLF7, FKBP8, MRPL19, RALGAPA2, LRRC28, ZC3H13, USF3, CHTOP, ACER3, ADGRL3, CARS1, SNAP23, TMEM248, HELLS, NSRP1, CDH11, MLLT3, RNF103, CTDSP2, LMTK1, TET1, HSPA13, ANAPC16, TMEM131L, LIPE, ZNF565, RHOBTB1, SNX9, RPS3A, NAV2, PRIMPOL, TCAF1, SLC25A36, KEL, ILRUN, FKTN, PPARA, RYBP, TCP11L2, TRIM16, RASGRF1, NUFIP2, TP53TG5, DNM2, HNRNPL, P4HA1, IRF2, ASXL2, MSI2, SETD2, TMCC2, L3MBTL1, GALNT2, PPWD1, SGIP1, PIGC, FNTA, SLC25A13, OFD1, RER1, DEGS1, ZNF43, DIS3L, CNDP1, CBX7, TIMP2, ZNF713, GPATCH2L, PTDSS2, SERBP1, PPP2R3C, CDH19, ZNF483, MMUT, LDLRAP1, REPS1, TMEFF1, CNTNAP2, MCPH1, EIF4B, P2RX7, TMEM273, FIGN, MAP2K5, HACD1, GTF3C2, SELENOP, BRSK1, ZNF862, NUP88, NPHP3, SOX2, MAT2A, DDHD1, AFMID, OSTM1, MPDZ, TBCD, ATOSA, TBC1D12, ZRANB1, PYGB, MACIR, RNMT, OSBP2, FAM171A1, USP8, RPL37, C9orf85, HTT, ANKS1A, SLC6A8, ANKRD11, LMTK2, ARL6IP5, THOC2, FNBP4, ATPSCKMT, SEPTIN8, WDFY2, HNRNPA2B1, NENF, RAB3GAP1, C6orf89, PPP2R1B, SPACDR, CLTA, TEF, PHF12, EIF3J, RBM27, LIN54, GGNBP2, NFIX, KIF3C, SNX19, RIF1, KANSL1L, LLGL2, AGPAT3, GAS7, TSEN15, TPRN, NADK2, DYNC2I1, ADAMTSL3, CREBL2, FDPS, TTYH1, PPP2R5E, KIF3A, BCO2, C2CD5, LCORL, CNOT2, CA2, KCNIP4, ELOVL1, COL9A3, RPAIN, AKAP8L, IQSEC1, TCAIM, YME1L1, ADAR, GRAMD2B, RNF144A, CEP350, KANSL1, TTBK2, GRB10, MCF2L, COMMD10, PPP3R1, INSYN2B, PRRC2B, RHOB, LGR4, SASH1, GBF1, CILK1, ZMYM6, ARHGAP22, SEPTIN2, NOL8, CASC3, ATAD1, COX19, CHMP4B, WAPL, SEPTIN4, TMEM140, INTS1, P4HB, CDK12, EIF4ENIF1, TMEM117, TANC1, N4BP1, PI4KB, SPEN, MLLT10, YAE1, VGLL4, PDE7A, FAM13B, ADAM19

Column: 401_2026_3110_MOESM2_ESM.xlsx-S24-Sporadic_AD_vs_sporadic_PSP
Genes (247): GLDN, AMZ1, PICALM, HSP90AB1, HDAC4, SLC1A2, ARL17A, CCDC14, ALDH8A1, DOHH, SERHL2, SLC9A9, ARHGEF7, PDE1A, HSPA1B, NOL4L, CST3, STIP1, NIPAL3, FDFT1, HS3ST5, FIGN, GAS7, ATP1B3, UBE2R2, KCNK10, FAM53B, CNTNAP4, PDE4DIP, NDRG4, ITGB3BP, CIRBP, PTGES3, KCNIP4, GOLGA8B, MKNK2, PNRC1, ARHGAP21, PLIN3, ANKRD18A, KANSL1, ZNF365, SSPN, GFAP, TP53TG5, ATG10, SVEP1, NUP210L, NAALADL2, C2orf72, NTNG2, SOWAHA, HSPA4, SNAP23, PADI2, GPR135, NEURL1B, JMJD6, ZBTB16, SPATS2L, GNAS, LGR5, PIEZO2, SEMA4B, SPOCK1, TMCC3, DKK3, HSPA9, CELSR2, SERPINB1, TMEM125, B3GAT1, CNIH3, CERCAM, BOK, RNF217, CHORDC1, STXBP1, AKIRIN1, CHGA, ASTN2, CTNNA2, PLOD3, NICOL1, KHDRBS2, DYNLL1, PAQR6, RGCC, HSPA1A, QDPR, MND1, RTN3, ACP7, SLC6A15, BAG2, ITM2C, SESN1, LSS, RGS7, HSPH1, FAM227B, JAK1, RPS10, SEMA6D, LRRC63, BAALC, FAM171B, CPM, BCAS1, S100B, JAKMIP3, FGF1, CREG2, HMGN1, NAV3, GRM3, RASSF4, VAMP2, CDH20, RELN, SYT1, NPDC1, SPATA13, LHPP, CRYAB, OTUD7A, FBXO2, C11orf65, COPA, TPD52L1, TMEM64, AHSA1, PIR, NPTX2, FXR1, PTPRM, HSPA4L, MGAT3, CCDC3, SH3RF1, GAS6, CCK, TMEM131L, ATP11A, ANKRD7, KIF19, DCC, STX7, HSPD1, HSP90AA1, PTPRJ, MET, ADAMTSL3, LAMA2, PALS1, RPL41, FBXO32, KLHL2, HHATL, GRM7, ABCA6, SLC12A2, TDRD6, RELA, POLR2F, MEIS2, SHB, IP6K3, MAGI1, ANO4, TMEM63B, SLC35F3, RNASE1, UCHL1, HMGN2, CTPS1, SLC5A3, DDRGK1, CCT5, DPP10, DNAJA1, LIMCH1, PPID, APIP, MRPS6, SLC25A48, DNAJB1, SEMA3C, APOE, NCKAP5, CCDC102B, PEA15, BANP, UNC79, KIRREL3, CHKA, PARD3B, CFTR, GALNT13, CAPN3, PAPOLA, OPALIN, RRAGD, HSD17B4, GRIA4, LENG8, GRB10, HS6ST1, PRKX, KNOP1, CNDP1, TUBA1A, DBNDD2, CLEC2A, MT3, SGCD, PRKAR1B, AK9, TXNIP, PTN, C9orf153, MYEF2, NCOA7, NECAB1, AQP4, EDA, TMEM98, PLP1, SUGT1, TTC28, NDRG1, ECE1, DUSP3, ARID5B, GRID2, PKP4, PKD1, ABCA8, NKAIN2, MAPK10, NHLRC3, ARRDC2, ZDHHC11, PLPP4, GNAO1, CNKSR3, BCO2
